Paper: PMC11645274
Gene lists read by software from the paper's tables and supplementary files (Rummagene). Names were converted to human gene symbols, whatever the organism studied; row order is not kept.

Column: 41417_2024_849_MOESM1_ESM.docx-1-Gene
Genes (16): ANXA2 APP CD40 CTLA4 DPP4 ENG FAS IL17RB ITGAV ITGB1 ITGB2 ITGB3 ITGB6 NOTCH1 SEMA7A TREM1
